Paper: PMC10940657
Gene lists read by software from the paper's tables and supplementary files (Rummagene). Names were converted to human gene symbols, whatever the organism studied; row order is not kept.

Column: 42003_2024_6000_MOESM1_ESM.pdf-2-Name
Genes (8): ACAN CDKN2A HK2 LDHA MAP1LC3A MMP3 PFKP PKM

Column: 42003_2024_6000_MOESM1_ESM.pdf-3-symbol
Genes (14): ACAT2 ACSS2 DHCR7 FDFT1 FDPS HMGCS1 IDI1 INSIG1 LPIN1 MSMO1 MVD SCD SQLE TMEM9
